Paper: PMC7011155
Gene lists read by software from the paper's tables and supplementary files (Rummagene). Names were converted to human gene symbols, whatever the organism studied; row order is not kept.

Column: JCMM-24-2135-s005.xlsx-Table_S1-Table_S1_Primer_sequences_for_real-time_RT-PCR
Caption: performed by using PrimeScript RT reagent kit (TaKaRa). The primers are listed in Table **S1**  Click here for additional data file
Genes (7): E2F1, PEG10, MAPK3, CCND1, CCNE1, VEGFA, MAPK1
